Gene lists read by software from the paper's tables and supplementary files (Rummagene). Names were converted to human gene symbols, whatever the organism studied; row order is not kept.

Genes (7): IL10, IL13, IL17A, IL2, IL4, IL5, IL6
Column: DataSheet_1.docx-3-Cytokine_pg_ml
Caption: additional 15 minutes at 37°C. The full list of antibodies used is listed in **Supplementary Table S1**  Click here for additional data file

Paper: PMC8632543
